Paper: PMC12143341 (part 1 of 8)
Gene lists read by software from the paper's tables and supplementary files (Rummagene). Names were converted to human gene symbols, whatever the organism studied; row order is not kept.

Column: mmc3.xlsx-1_Tumor_-_Cluster_Markers-Unnamed_2
Genes (669): PER2, TMEM231, PACSIN1, SLC35E1, KLF16, NOP56, SLAMF7, FOSB, CYCS, ENDOG, PTGDR, MAP3K8, KMT5C, DUSP1, EOMES, ST3GAL5, FXYD2, H4C3, ZNF66, GYG1, KLHL25, H2AX, ZNF570, KIAA1191, BRAF, GSE1, SLFN11, SYAP1, MAFF, CLDND1, DNAJC6, APOBEC3G, NASP, HAPSTR1, AGTPBP1, NR4A3, N4BP1, TNFRSF13C, ENC1, PLCG2, HSPA5, PPP2R2B, POU3F1, TXLNG, SDCBP, ARL6IP1, KTI12, CALY, RBM15, PARP8, CNIH2, SMARCD3, USP36, PLXDC1, CADM1, TERF1, S1PR5, TUBB2A, ZSCAN22, ALYREF, RMND5A, GZMA, RBM38, AMD1, ATXN7L2, ATG2A, LYAR, ANXA1, UBE2O, CTU2, TMEM171, ITM2A, PIK3CG, EPB41L5, PIK3AP1, ZBTB4, HSPH1, RASL11A, YPEL4, VPS37B, PTPRM, RAB38, ETV1, SRRT, JADE2, GAN, CENPV, PTCH2, JAKMIP2, RHBDF2, SIK1, LETM2, CYP51A1, C17orf107, DHCR7, HLA-A, ZNF184, PTPRCAP, NSMCE3, BRD2, SPRY2, SESN2, PLCXD2, B3GNT5, TBC1D2B, NUCLEOLIN, EAF2, CMC1, LPCAT1, TLE3, ELOVL4, SUN2, SIRT2, ZFPM1, MCTP2, CALM2, NFATC2, IDS, MSL2, RGCC, BLVRB, RASA3, PITPNC1, NUFIP2, STX11, SRSF7, RCOR1, TCF7L2, RRP12, ADGRE5, TIPARP, RIC8A, RNF168, BCR, ADNP, SFI1, CSNK1D, KLRC3, FRMD4A, CLIP4, MYADM, PRELID3B, IRF2BP1, LYST, MKNK2, MN1, SLC23A2, PNRC1, COTL1, TRAPPC10, RAB11FIP4, KIF21A, MLLT3, ISG20L2, TNFRSF10B, MAN2A1, ARHGAP26, RFX1, CPT1A, RALGAPA1, DUSP5, KLRG1, RELT, MXRA7, PTP4A2, STAT5A, NEU1, PDCD4, PRR7, CHRNE, FXYD6, PPP2R5C, ING2, NUDT11, SMARCA5, JOSD1, UBE2S, EIF4A3, PMAIP1, TNFRSF1B, FCRL6, ZEB2, MTMR12, NDEL1, LMNA, CYTH2, NCOA2, AKAP8, SYNGR1, SETD2, ABI3, GPR132, SNX18, BCLAF1, CSRNP1, PLEK, NOP58, ZHX2, CCSER2, PLEKHA5, HAUS3, TIMD4, FAM177A1, ERO1B, HLA-DPB1, MAPRE2, ATP1B3, PGRMC2, CALM1, ERRFI1, GSPT1, GEMIN4, TMEM39A, AP3S1, RUNX3, MVB12B, PVRIG, SETBP1, SNIP1, MAZ, TLR3, IDI1, MYO6, CD200R1, SERTAD3, BPGM, TNIP3, C12orf42, TTN, PNPLA2, TSHZ1, BRI3BP, EXOSC9, MIDN, SLC38A2, XCL2, IFRD1, ZDHHC7, DDX6, DNAJB1, RGMA, LEPROTL1, DYNLL2, ISCA1, CDHR3, B3GNT2, REL, TUBA1A, SLC2A13, TRIM28, HIC1, C1orf21, PRKCE, TRAT1, CRTAM, PDZD8, CYTH3, NOCT, CALR, CST7, IGFBP3, PPP1R14B, HSPE1, CCDC85C, CDK17, ZNF276, ARL4D, DUSP8, EOGT, PLEKHO1, MVD, MIDEAS, NUP98, CHPT1, USP28, SLC3A2, SRSF5, PDLIM1, TFIP11, IPPK, NR4A2, ODC1, FOXP4, NAP1L2, CHI3L2, H4C11, ZNF296, CHN2, FBXO32, MYLIP, METRNL, CAV1, DGKQ, CREM, RASGEF1A, EZR, ACHE, IFNG, METRN, ITGA5, TBC1D25, OAT, CNNM4, F2R, EIF5, GALNT3, ATP6V0C, LRIG1, TOX, DNAJA1, CTSW, RNF19A, CDC34, NELFCD, ZNF571, CD44, GNL1, NFKBIB, CLEC2B, DUSP2, HDGF, BZW1, SLC7A5, BTG1, KDM2B, DRAM1, HEXIM1, CXCR5, RNF125, NGFR, UTRN, ZPR1, ADAM22, IRAG2, EEIG1, YBX3, GCLM, SIPA1, PDE7A, WIPF1, SACK1D, MLF1, CYSTM1, SLC1A5, GNAO1, ASTL, FAM169A, EIF4EBP1, TNFAIP3, GTPBP1, FABP5, FBXO34, TRMT10C, ABCG1, NUDT10, TBX21, SLC25A4, TSC22D2, CPOX, SLBP, IER5L, EPHA4, TUBA4A, CTPS1, ZSWIM6, APMAP, H2AC20, GZMH, TC2N, MMP23B, DTHD1, SAFB2, ZBTB21, BCORL1, ADAT1, MARCKSL1, F11R, ZFYVE28, FAM53C, ZBTB1, SIK2, ITPRIP, ALG13, NCKAP5L, SLC25A33, CNOT6L, TP53INP2, GCH1, LRRC8A, GFOD1, NUCB2, HSP90AB1, SIK3, WNK1, BCL11B, SLA2, RCAN2, ARL4A, TMF1, TP53BP2, ZBTB7A, DKK3, MCOLN2, HSPA13, HOMER1, BRD1, FYN, PTP4A1, IGFBP2, SMAGP, DMWD, ATP9A, PPP1R16B, ARF4, TGFB1, CHST10, SYNM, DNAJB6, DCTN6, MCL1, ATP8A1, ZNF628, YES1, IL12A, UTS2, AGAP1, ABHD17B, AVPI1, HLA-B, DDX47, PRF1, WSB2, THUMPD1, VPS18, CTH, CCDC93, KIAA0232, ZNF565, KDM2A, AKNA, EPN2, ELF1, KLHL15, GNG2, INSIG1, GGA2, VNN2, KPNA2, GFPT2, HNRNPLL, HLA-DQB1, CNNM3, TRPC4AP, TRIM24, CCNYL1, ZNF814, CTDP1, PITHD1, TUBB4A, ARG2, POLR3E, MTFP1, ZNF574, HLA-DOA, JUND, SRGN, NR1H2, LONRF1, ULBP2, AUTS2, CASZ1, GALNT11, PWP2, EFNB1, TPRG1, TNFSF9, PIK3R1, GZMM, ZNF331, RASGRP1, CSRNP2, SLC38A1, BIK, SFPQ, NKG7, FOS, ZNF10, TMCC3, RTP5, GABARAPL1, SCD, GPCPD1, STARD7, IL9R, HERPUD2, ERF, SRRM1, LITAF, TGFBR3, SEMA7A, SAMD3, PDP1, ZRANB1, MS4A1, TRIM39, MATK, LUC7L, CD8B, MTURN, SLC10A3, SFMBT2, BCL9L, CCR5, SEMA4A, FRAT1, OSBPL7, HSPD1, POM121, ARHGAP25, UBC, IFNGR1, RANBP2, TNFRSF9, MRPL10, ACSL3, SMIM43, NOP9, RELL1, EFNB2, LAG3, KIF1B, DUSP4, NSMF, NIN, DHX36, MCTP1, CDHR1, RBM20, ADRB2, SPATA2L, BAIAP2, IL10, VCAM1, VIPR2, RGPD2, CD300A, ZNF703, ID1, RASGEF1B, RCC1, USF3, PDE4B, DCUN1D3, ARIH1, EXOSC6, HLA-DRB1, RCE1, ZNF532, COLGALT2, CBX4, ALPK2, P2RY8, SYTL3, PAF1, FOXO4, ZFP36, HLA-DQA1, CTR9, PLEKHG1, CD8A, NAB1, SF3A1, ITM2C, NAA50, SPHK1, USP11, NXPH4, PTPRC, MEF2D, TOB2, BRMS1L, PRR5L, ELL2, POFUT2, SH2D1A, EGLN2, GRAMD1C, DBF4, B3GAT1, MAP1A, KSR1, GZMK, PPP1R13B, PDGFD, TBCC, ATXN1L, TM9SF1, ARAP2, DDX24, ZNF615, SKIL, COQ10A, ABHD17A, KDM7A, TUBB4B, PRKX, EPHA1, ZBTB32, NKD1, SLC2A1, DNAJC27, GAS7, TRMO, PWWP2B, HNRNPAB, GNGT2, EEIG2, PMEPA1, DDX3X, SURF4, TERF2IP, TP53I11, SLC4A4, CXCL16, SRSF2, FHIP2A, CHD1, YPEL5, RAPGEF2, POLR2A, JMJD6, IL15, AOAH, SERTAD1, BANP, CYRIA, SPAG4, TRAF4, UAP1, CCDC157, PIP4K2A, PRKAR2A, MED26, TSPYL2, LMNB1, RBM34, SYNE1, DNTTIP2, WBP11, UBE2M, CD81, ETF1, LDHA, WDR47, PLEKHA2, OASL, GPR137B, HLA-DPA1, FGR, UBB, LGR6, CDC42EP4, CD74, CXCR4, FAM222A, HSP90AA1, UBE2A, RUNDC1, CKAP2

Column: mmc3.xlsx-1_Tumor_-_Cluster_Markers-Unnamed_10
Genes (1122): ZACN, RHOD, ST6GALNAC4, CIMAP1B, APLP2, TMT1A, KSR1, FAAH2, FAM222B, RHOH, DNAJC18, PPM1G, ARPP19, TRIM14, CD274, SMYD3, PIM2, NDUFB8, IL32, GPR19, ALDH3A2, UGP2, NTRK1, CNPY2, BBLN, IL1R2, SMS, GPR15, STAMBPL1, BIRC3, HDAC9, ASTN2, CHMP7, REXO2, CHDH, CPNE2, CCM2, MAD1L1, CCDC141, ANKRD22, NEK3, MAL, MAP3K1, FKBP1A, TFRC, ZNF318, MB21D2, TRIB2, DHX32, IL7, APOO, MR1, SFT2D1, LACC1, ANTXR2, PCMTD2, MIB1, RNF145, GCHFR, CXCL10, ITGA3, TRIM2, IDE, BCAS1, RAB43, TXNDC17, SAT1, ACCS, RERE, CEP55, C1orf50, IL12RB1, PIK3IP1, ANK1, PDCD1LG2, CENPM, ZBED1, FDXR, CPE, TIRAP, SLC36A1, FCRL3, C2, PHLDA3, KLK1, MAGEH1, ZNRF1, ERMAP, PMF1, LRRC61, ZNF280C, PAIP2, UROS, NFE2L2, FYCO1, AKIRIN2, NCF4, LAMP3, WDFY1, ARID5B, LAX1, C15orf61, RFK, H2BC15, GNG10, WLS, DNAAF9, ADAM15, TRIB1, DNPH1, LY96, JSRP1, WNT10A, GLMP, GABPB1, CDIP1, LY75, BACH1, TCF4, MBIP, HRH2, LPAR2, ACP6, DHRS7B, CTNNA1, FANCL, COCH, EHMT1, NMNAT1, CAST, PHF7, SLC11A2, NINJ2, NAGA, GTF3C6, PTP4A3, PCK2, LY6G5C, CYP7B1, ZCCHC9, NIPAL4, CHST11, TBC1D14, CREB3L2, NDUFC1, TTBK1, EPHX2, ANTKMT, COX10, CFAP73, VWA5A, LAIR2, IL1R1, RAB9A, SVBP, RAB11FIP1, CD80, PPP1R3F, SLC16A10, DPEP2, SDC4, TBC1D4, BMAL1, DAPP1, MAGI1, F5, FCSK, RHNO1, LACTB, CMSS1, ARPC1B, NEDD4, ADAM12, DUSP10, CRLF2, L3MBTL3, DGCR2, RANBP3, METTL8, RNASE1, RNF135, SLC35F2, CD247, NPEPL1, IL10, STAM, U2AF1L4, TYMP, TNFRSF13B, WDR74, TMEM216, CALCOCO1, QSOX2, GRAMD4, RBM47, COL9A2, CSAD, HIVEP1, RHBDD1, NT5C3A, MBOAT7, PROB1, TJP2, COX5A, RAP1GDS1, IL18R1, TTC7A, ISOC1, CD40, NAPG, TRIM69, CHST2, TRAF3IP2, SAMHD1, SLC12A6, ZNF688, TMEM169, SPOCK2, SLC41A1, LMBRD1, PSEN1, MAPK6, BCL2L14, CINP, TIPE1, IL1RAP, FLNB, ADPRH, TCN2, GEM, HSDL2, ZNF580, AP5S1, SEMA3G, CD7, NDUFV2, RTP4, ACTR3C, ZNF281, NCR3, HES4, SLC39A3, RAB10, HSF5, AKR1C3, PTPN1, UBE2B, ACP5, TNFRSF11A, FAM110C, CTSC, PDGFA, NPC2, PLPP5, HAVCR1, NCK2, PAK2, CACNA2D4, CDHR3, AP1S2, GPCPD1, NBR1, TTC39C, SLC1A1, FAM124B, GK, IFIT5, KDM5B, TST, SLC43A2, ARAP3, MIIP, IDNK, CACNB2, FAM174B, SETD7, ZNF691, MYO5A, PRDX3, GNA12, PLEKHG1, GRN, CD74, PRDX4, OAS3, KLHDC7B, ZDBF2, GDAP1, ICA1, COX17, RORA, DPY19L3, COL5A1, CCR6, MEOX1, PMAIP1, IL10RA, KIAA0040, FAM53B, DEMA1, PBX3, MX1, TMEM60, FURIN, IL17RB, ACP2, APOLD1, NAPRT, SDF4, SLC35F3, MICAL1, SCAND1, CDKN1B, STAT1, PARK7, CHKB, PSMA2, LTA, MICAL2, CDCA7L, YPEL2, GBP5, MARCHF3, NIBAN1, NPTN, VAV3, MRPS6, RIC3, CTSZ, ZBTB24, PSD3, NPPC, DMGDH, IGFLR1, ZC3H12C, SLC44A2, MBOAT1, NDFIP1, TNFRSF9, DLGAP1, C3AR1, RAB3D, JMY, ARHGEF6, TPP1, CUL9, FHL3, LCN10, ST7, BCL2, MALT1, SAYSD1, IKZF2, RCBTB1, ZNF101, UGCG, PAPSS1, DESI1, SPRED2, TKFC, ACSS2, FXYD1, NABP1, ANKS1B, HPRT1, ZDHHC16, IKZF4, IZUMO4, GRPEL2, NINJ1, TRIM32, COG8, KCNN4, NSF, PDE4A, CDK14, SPATA24, GPRC5A, CLEC7A, GADD45A, ZBTB7B, LENG8, IL12RB2, LIMK2, FUT7, PHKA1, PGS1, STING1, TET3, FCHO2, ZNF524, IFIT3, PRKAR1B, CPA5, KDM4B, PAFAH1B3, PKIA, PCYOX1L, ISCU, CARD6, TAB2, TTC22, RILP, TNFRSF14, PLAGL1, STX1A, SNX9, HLF, SOX4, C1QTNF6, MCAM, CLNK, HACD1, ANKRD10, PMVK, BLM, ATP11A, ATP1A4, ZFAND5, SNX5, OAS1, SGTB, FRMD4B, LRRC37B, RRS1, FBXL15, EXOSC1, IFIT1, DDHD1, TNFRSF4, JAZF1, SNAPIN, MYOF, RBBP8, ACOX3, PTPRJ, SKAP1, CEACAM21, LPP, ENTPD1, IL36R, TCP11L2, TACC3, ADAT2, CUTA, TRAF1, DNAH8, SERPINI1, ICAM2, TRAF3, SNRNP35, POU2AF1, FKBP1C, FMO4, DCPS, GORASP1, NHLRC4, REEP2, CPLX1, ENO1, SNX16, INPP1, CREBL2, IL6R, IFNAR2, GRSF1, NOP10, CTTNBP2NL, GPR155, INF2, RNF170, TOX2, GPR146, PBX4, TRMT1L, MAP1LC3A, FAM43A, HS3ST3B1, MDK, BCL2L1, SLC67A1, KAT2B, MSRB2, ICOS, AIFM1, LMTK2, HLA-DMA, PCED1B, NCOA3, SLC9A7, VDR, TBC1D8, ZC3H7A, DUSP22, AIM2, BCL2L11, MCF2L2, SLC25A38, SERPINE2, GOLGA8B, PMM1, RNFT1, CD70, CCDC28A, ARPC1A, CES4A, LXN, DYNC1I2, KLHL2, UNC119, ABCA1, SH3TC1, CALM3, NFE2L3, TRMT44, TDRD3, SAMD12, S100A4, PLAGL2, OSTM1, WDTC1, SLC66A1, AMMECR1, FAM110A, ZNRF2, CHURC1, CHMP2A, CHRNA6, CCDC167, SEC24A, SCAP, ZYG11B, BASP1, OSBP2, CPM, TOR1AIP2, CCR4, HPGD, MICAL3, NAPSA, STK38L, GLUD1, OAZ1, ZNF292, NECAP2, E2F3, MOB1B, IL6ST, TET2, NCF2, DUSP4, B3GAT1, CGA, TMTC2, ZMYND8, EVI5, POU2F2, IRF5, TCAF2, MGST2, SIRPB1, CEP120, TNFRSF1B, C5orf63, GRINA, MMP9, KLF8, HES1, P2RX7, MYL6B, SLC14A1, SGMS1, GLCE, ACTG2, SLC26A11, GDPD5, USP15, CHST7, UBE2D2, BANP, TNFRSF18, GGACT, CD83, TYW5, PM20D1, IDUA, RYR1, PRDM2, BARD1, GALNT10, DUSP16, GSN, BMAL2, SUOX, VPS25, P2RY10, ETV7, CNKSR1, IL2RG, VMA21, CTLA4, CRADD, AQP3, UCP2, CFAP20, PRDM1, CMTM6, SPATS2L, TECPR2, HOXB2, CASP1, AKTIP, ATP6V0A1, PCTP, CCL28, ADAM10, LAPTM4B, TMEM140, CADM1, STAC, DGKE, S100Z, RAB11FIP5, RTN4IP1, MAGEF1, TTN, RHOG, LRG1, NET1, SLFN12, XKRX, SLC25A19, LTB, CLN5, FLVCR2, TASL, HILPDA, SEC14L6, HIVEP3, ELK3, RASGRP4, SLCO4A1, ATP13A1, MEI1, IL33R, NRROS, CCL22, REEP3, ACY1, SLC8B1, GNAQ, ABI1, SOCS3, ZEB1, FAM135A, LRRC32, ZNF280D, IL2RA, BACC1, UTS2, ASB2, PBXIP1, COMMD3, STARD7, MYO5C, IL15RA, FAM174A, VOPP1, GPR55, IPCEF1, GLRX, UHRF2, PLEKHG2, HDIP1, STAT3, PHKB, CDK5, SQSTM1, TM9SF2, RAP1A, RBKS, TSPAN14, ZCCHC18, NEDD4L, SMAP2, A4GALT, UXS1, RHBDD2, NF2, SGPP2, ORAI3, C19orf38, PNMA5, ZBTB38, VAMP5, RGPD2, HPSE, SATB1, TMEM184C, SAR1B, CDKL2, YIPF6, CCDC66, AK3, STRIP2, PECR, TRIM59, NECAB3, GPAT3, MCEE, LGALS9, SNED1, IL10RB, FAM78B, CCNG2, EXD3, SEPTIN6, RDX, CD276, SLC25A45, EPB41, PRDX2, NDUFA7, DHX58, TRAK2, IRAK2, PIGM, ATPSCKMT, VMP1, CCDC71L, GCA, CCDC159, JAK1, GBP4, TADA3, SERPINB9, LRP10, CA11, MZB1, SH3RF2, IFIH1, CORO1B, TRIM16, SOCS2, FOXN3, RASGRP1, CSGALNACT2, THADA, ACTR1B, PSMB5, LEF1, TOM1, TIPE2, CDH1, SLC30A6, NUDT5, PHLDA2, ACSL4, ZC2HC1A, BTNL9, ATOX1, GGT1, RGS1, FOXO1, CSF1, RMI2, CLCC1, TIGIT, HTATIP2, DDB2, SLC41A2, SGPP1, CCNI2, MFGE8, IL21R, GM2A, EVA1B, B3GALT2, FCMR, CNKSR2, RASAL1, BTNL8, TNFSF13B, RAB30, PRMT3, BTLA, PIM3, SEC14L1, FBLN7, LRRC2, FLCN, SLAMF1, ADK, USP12, CCDC50, AHSP, ZMAT3, TMEM205, GOLGA8A, NETO2, PELI1, IRF9, CEBPA, KDSR, TIAM1, SGSH, PITPNM2, PABIR3, WDR53, RNF207, MAN1A2, ZG16B, LIN7A, HERPUD1, ADGRE1, MAT2B, FAH, RFTN1, LOXL1, RYBP, CTSB, CBX7, GOT2, THEM4, BATF, LEPR, INPP5F, NAMPT, EPHB6, CCR8, CYTIP, DDX19B, CD59, GNPDA1, PLIN3, LST1, CCDC122, FAM50B, NICOL1, ASCC1, HDHD2, TRIM34, UBL7, CD320, NSUN6, FIRRM, USP48, GCNT4, IL2RB, TSPAN13, EPSTI1, SESN3, TLK1, RMND5B, PIGB, TAFA2, MMEL1, TMEM154, ITIH4, PEPD, IFT27, NT5C, CD79A, PEX3, LACTB2, ZBED2, AGMAT, STAP2, LSR, HERC6, TOR4A, RHOC, MINPP1, USP51, PI16, MAST4, EPHB1, TULP4, PTER, PLEKHN1, DCP1B, PHACTR2, TCEAL4, SH3BGRL, PVALB, IRS2, PMCH, PLCL1, SSH1, B4GALT3, R3HDM4, LGMN, LIMA1, NDUFAF1, PHLDA1, VPS54, SELL, LAYN, GCNT1, SWAP70, CLIP1, TLCD5, BTG3, CMTM7, TSPAN5, SLC16A1, TPMT, ARRB1, NME3, SH2D2A, PKD2, LYRM4, TXNDC11, MLKL, ZSCAN2, RRAGB, FANK1, ISG20, ERI1, HOXB3, HDAC7, RENBP, FNDC3B, GLB1, CAMK1, SH3PXD2A, SLC35G1, TMOD1, ACOT9, PDK2, CD28, TNIP2, PDE9A, CFLAR, GBP2, TSHR, BCL3, BFSP2, FAS, OLFM2, GPHN, CNST, ADTRP, DIRAS3, ARHGEF12, NPC1, KLHL22, ADORA2A, AEN, TMEM91, CCDC136, CABLES1, CTSA, PAM, ADCY3, SOD1, LEPROT, ARSA, NEMP2, ATP1B1, APLF, EBI3, GLCCI1, CD4, CLN8, NCOA5, SNX20, RFX5, ATPAF1, MEGF6, LYPLA1, IFNGR2, CPEB3, NDFIP2, IL1RN, FBXL16, XKR9, ZNF282, SYNGR2, PSEN2, TNIP1, FKBP14, RCAN3, C16orf86, NTHL1, ACTA2, PRELID2, ZBTB32, CARD16, SWT1, MTM1, CD58, RTKN2, LAT2, NTNG2, FAM184A, TMEM63A, ID3, PHPT1, ATP13A3, GGT7, GNG8, AKIP1, NQO1, MTMR6, RAPH1, COMMD4, PTGIR, PARP12, PHLPP1, IL23R, SNX24, DIP2B, PLA2G4C, CTSO, HAPLN3, CSK, AFTPH, DPYSL2, FBXO45, PLPPR2, HECW2, LAPTM4A, TNIK, CISD2, ZCCHC14, CRTAP, CASK, CORO2A, SELP, USP18, HSPA12A, PHTF2, IFI6, FPGT, ZC3H12D, PSAP, ANKH, ISG15, FOXP3, TSPAN17, DENND6B, PRDM10, CLIC4, CD79B, ACVR1, PCBP3, ADI1, SEC11C, SETD1B, SUSD3, MORC3, DDX28, YIPF1, NIPAL2, MAF, TBC1D2, PSD, PXK, LFNG, ABI2, CEACAM1, SLC33A2, MSI2, TMEM134, ITFG1, FUCA2, RAB33A, STAT2, PCSK1N, GSTA4, PKM, CFP, SUMO2, RNF212, ANXA7, CSF2RB, TNFRSF8, SLC35E3, NPDC1, EOLA1, EML2, SIRPG, CNIH1, BAK1, CXCR6, TMED8, MAPK13, LRRC8B, OTUD5, DNAJB12, UBASH3B, IRAK3, SMPD3, CAMK2D, SMAD1, PRG4, EPAS1, HERC5, HADHB, CD27, MAPKAPK3, MCCC2, NEK10, MAN2B1, ARHGAP12, YWHAB, ETV6, SPINT1, QTGAL, CYP2R1, SKAP2, SHMT2, ASPHD2, FAIM2, MAP3K5, PIP5K1B, TPK1, DTNB, TNFRSF25, ALDH9A1, LMCD1

Column: mmc3.xlsx-1_Tumor_-_Cluster_Markers-Unnamed_18
Genes (688): NOSIP, TSC22D3, CITED4, HOOK1, TUFT1, TUBB4B, SBF2, BACH2, FBLN5, GPR132, LYPD3, PPP1R15A, PDCD4, WNT1, JAM3, ANKRD28, ACSM3, HOOK2, SLC40A1, CRIP2, TMEM63A, ARHGAP31, SYPL1, BCL9L, CYSTM1, C17orf107, SORBS3, IRS2, PIK3R1, S1PR1, DDX21, FXYD7, CCDC184, FBLN7, RAP2B, SCML1, CRIP1, NCKAP5L, NTN4, RGPD8, TCEA3, PRKAR2A, KLF6, PXN, KRT1, IL7R, NR4A2, FBXO34, PLEKHG3, PMEPA1, FGFR1, GNL3, CAMK2N1, CD48, TMEM25, EPHA4, LY96, GREM2, JMJD1C, C1orf162, CCR7, TRPC1, BCORL1, DNAJB9, AMPD2, SLC2A3, EEF1G, FADS3, PRR7, BAMBI, NKD1, KLF3, PNP, MAP1A, ZNF814, EIF1, MAP4K2, PCSK1N, CFP, TGFB1, MAP3K4, SF1, TRAT1, FXYD5, EGR3, KLF16, CFAP96, JUNB, ALOX5, DDX3X, EEF1B2, COLQ, RASGRF2, SH3BP5, DPEP2, MAFF, HSPA5, CKAP4, MXI1, PYGM, RNF139, PLK3, WDR86, F2RL1, F11R, RNF125, SARAF, PWWP2B, CDC14A, MB21D2, SOS2, TIPARP, LDOC1, RNF144A, SELL, SSBP2, EPB41L5, PTCH2, NOS3, KLF5, ARID5A, ARHGAP15, GPR146, CDKN1A, THAP2, MCAM, BRAF, MARCHF9, C16orf54, SATB1, ARL4A, ADGRE1, SNN, PHF20, CTU2, OBSCN, LTC4S, NACA, SMAD7, NR3C2, GADD45B, ESPN, ZNF365, MAPRE3, CTH, RASGRP2, ESYT2, HGSNAT, PLB1, CYTH1, EIF2A, CD55, CDK5RAP1, CLCF1, NLRP3, FSBP, LPAR6, PABPC1, TSGA10, TC2N, CXCR4, MCL1, PHLDA2, LRIG1, FTH1, ZNF395, KIF16B, GPR171, DHRS3, METTL1, FOXJ1, STAT4, SLC39A8, PGAP1, BNIP3, ID1, CXCL16, BTG1, TAGLN2, CACNA2D4, ADD3, MYADM, ZNF703, PLXND1, FNIP2, KLF11, CASP10, TUBB2A, CA5B, SLC2A11, IGF1R, MASTL, SUN1, SH2D3A, EGLN3, JUND, AHNAK, IGFBP4, C8orf88, THEM4, ACE, ZNF516, GPR183, ZNF250, FOSB, NANS, PLAC8, USP3, N4BP3, SLC44A1, ZC3HAV1, SORL1, PDE4B, ABLIM1, TXK, FSCN1, ELOVL4, LGALS3BP, ABTB3, EML4, ITGA5, FER, THBS1, STX3, PHF1, ABCA1, LEPROTL1, FRY, CHMP1B, LMO7, KIF5C, P2RY8, RRP12, IVNS1ABP, RCAN3, ARL4C, PLCB1, MEGF6, CACNA1I, TJP3, TSC22D2, VIPR1, LTB, GABBR1, CDK17, LSR, ATP2B1, TNFRSF10D, TSPAN18, SERINC5, ZSCAN18, SNAPC1, TMEM45B, STXBP1, HECA, TMEM71, IL4R, AKIRIN1, RCBTB2, PPP1CB, CCR4, DDIT4, SLCO3A1, EDA, CCR6, DSE, SMCHD1, TOB1, ADGRL1, TMEM123, CD44, UBA52, ZNF331, MGAT5, AQP3, MGAT4A, MAML3, PHLDB3, TAMALIN, GPR150, LATS2, NEK11, ARHGEF40, TMCC3, PRORP, GKAP1, ORAI2, CEP68, ODF2L, ZNF831, CDC50B, NFKB1, VSIG1, GCNT4, DUSP1, ANKRD55, PFN2, CCDC112, SYNJ2, TNFRSF12A, MYBL1, ZHX2, TNFRSF25, TMEM67, AP3M2, RAP1GAP2, IMMP2L, STK38, FXYD1, PPP1R3B, PALS1, ST3GAL1, GPAT3, TCP11L2, TIMP1, S1PR2, DPP4, KDM6B, ADAM23, TGFA, PTGER2, USP53, RILPL2, CYSLTR1, TRABD2A, FASN, CD40LG, PER1, ELAPOR2, ACSL6, FAM107B, CDK5R1, PRKCA, RFX2, IRGM, PLEKHA1, TPT1, SOD2, CEP112, DENND11, LDLRAP1, DYNLT3, ZNF219, CUX1, DRC8, HYI, ICAM2, SEMA4C, RIMKLB, LPAR2, SLC4A10, TMEM150A, DSEL, AK5, SFMBT1, HRH2, TNFSF13B, ZNF165, CERK, SNED1, S100A10, SESN1, EIF4B, TMEM38B, MICU3, ZNF208, KCNQ1, P2RY14, GPR15, FAM117B, RSL1D1, CFAP68, FAM177A1, MAML2, TNFAIP3, USP6NL, RRAGD, TOMM7, SNCA, USP46, TSPAN15, CRISPLD2, EIF2S3, PAK3, DENND4A, FGF9, DYRK3, IL23R, SLC12A7, S1PR4, PIM1, CFAP210, CRY1, PPFIBP2, FOS, LONRF3, HSBP1L1, KLF9, SPINT2, DOCK9, CRYBG3, ARHGAP5, ALG13, IL5RA, TMOD2, ANK3, GDPD5, C9orf72, KIT, PABPC4, NOL4L, WNT7A, PDE8A, HKDC1, LDHB, YPEL4, MPZL3, AIG1, NEFM, ZMAT1, HMGN5, RAB20, WDR47, EEF1A1, PLCD1, IGSF22, SESN3, MAP9, RGCC, ALPK1, ARRDC2, SGK1, GNG7, PRNP, EZR, NEO1, CA2, IDS, ETV3, MID1IP1, TMEM184B, TNF, NBPF1, BEST1, AXIN2, ZFP36L2, EIF4EBP3, TPD52, MORN3, PPP1R15B, GNAO1, PTGER4, CYB561, TNFSF8, LST1, KIF9, RASSF2, RGMB, PI16, MPP7, SMIM14, MYC, EPS8, SC5D, ZNF10, MYO1D, RORA, TGFBR3, RALGPS2, CFAP54, CCL20, SAMD12, RBMS1, APP, NSG1, S100A11, CTSL, RNF130, METAP1D, BAIAP2, UBE2Q2, BTG2, RORC, RGS16, CAMK1D, SNRK, RASA3, USP44, NR1D1, TMEM243, HIVEP2, EVA1C, ANTXR2, UAP1, SERP1, IFT57, STMN3, DOCK7, NR1D2, ZFYVE9, SKIL, IL6R, ERRFI1, IL23A, KLF4, CEBPD, ABLIM2, GCSAM, EIF3E, FOSL2, RIC3, CAMK4, FAM229B, BCL2A1, SUSD4, AKT3, SNTA1, TCF7, SBDS, PCSK5, PBX4, EEF2, TRIQK, PHLDB1, SPDYA, SH3YL1, XBP1, NT5E, RNF138, SDR42E2, HBEGF, TTYH2, TKTL1, FHIT, DENND5A, GLIPR1, TAF4B, SGK3, PBXIP1, NFKBIA, CFH, PLAUR, RARA, FOXP1, PERP, FLT3LG, CCNH, AGPAT4, RASSF3, MAGI3, CHD7, CXADR, TRADD, CREM, TP53BP2, MEPCE, FAM169A, KLF2, IRF2BP2, SOCS1, ACVR2A, C3, PARD6A, STARD10, ERN1, AREG, NDRG2, TLE1, NME4, NDFIP1, SVIL, ZNF33B, MAL, CHD1, CSRNP1, HSPA2, SH2B3, DLEC1, TANC2, PODXL2, FEZ1, ZBTB10, CMTM8, WWC2, BEX5, KDSR, GPRASP1, ACVR1C, EEPD1, ZFP36, HHAT, RNF149, GNAQ, SMDT1, BTBD19, TPBG, LRATD2, EIF3L, YIPF5, TMBIM1, MYO1B, ITGA6, RAB11FIP5, PASK, CCSAP, ZBTB18, BEX2, SLC22A17, JUN, SMAD3, GSAP, CPQ, DHCR7, SLC16A3, SPINK2, GPR35, IER2, PDP1, CD69, MCC, ANXA1, SOCS3, FOSL1, RNF212, SCML4, HPCAL4, TLE4, FKBP11, IL4I1, BMI1, LTK, LEF1, RIPK2, IMPDH2, KLF10, RNF24, IGFBP3, PELI2, RALGAPA1, RNASET2, PLEKHB1, BAZ1A, CD28, TES, CDC42EP4, SERTAD1, LMNA, ATG9B, ST6GALNAC1, KLRB1, ATP1A1, SLFN11, PTTG1IP, SPOCK2, WDR74, SAMD4A, NRIP3, ZBTB16, YPEL5, TESPA1, GPCPD1, RARG, TPPP, IL2, FHL1, ELK3, MLF1, TUBA1A, PLK2, NAF1, EMP1, VCL, NGFR, HNRNPA0, VIM, MARCKSL1, IFNGR1, ELL2, KCNA3, ACTN1, GSTM3, IFNGR2, MID2, USP36, CFAP36, PRKCI, TNFRSF10B, FAAH2

Column: mmc3.xlsx-1_Tumor_-_Cluster_Markers-Unnamed_26
Genes (879): TP53BP1, PHLDA2, IFT57, MAN2A2, HACD1, NIT1, PDE4D, EHD3, RIPK2, AGFG1, CSTPP1, SMARCAD1, TSPAN13, FKBP1A, SSBP2, ADAM19, NLRP6, IGFBP4, SLC35F2, KLF7, PPME1, MSI2, RAB9A, KANK3, IL6ST, SLC19A2, DHX32, ANKRD12, CDK14, MIS18BP1, MAP7, PTPN13, SERINC5, ZNF365, MYL5, NCF4, MAL, ANKS1B, EFNB2, PGAP1, SESN1, P2RX5, IZUMO4, SNX9, MYB, PTH2R, ADSL, HYI, ENTPD1, FAM13A, CHST7, COCH, MCTP1, EVC2, ZBED2, CPNE8, QNG1, GRAMD1A, PLIN3, UST, CKAP4, SIRPG, PPP1CC, CAPN7, N4BP2, NOTCH2, RMI2, COPG2, TRIM8, SERAC1, LDOC1, TMCC2, WARS1, ZNF831, MLYCD, LIMS1, QSOX1, CD59, GRSF1, H2AZ1, TNFRSF18, NCOA7, PTPN11, DGKA, TMEM244, DGKH, RAB28, DNAJB5, CTNNB1, SLC9A9, PKM, USP51, RUNX2, IL6R, SPAG1, VDR, CEACAM21, ST13, ARID5B, HTRA1, NTRK3, TMEM245, TCF7, SATB1, PGM2L1, CDKL2, TMEM121, CSF2, ZNF90, MTHFD2, SUFU, LMO7, TSHR, INPP5F, CMSS1, HSD11B1, ASCL2, CSGALNACT1, JARID2, FBXO10, ASTN2, LAPTM4A, FBXO34, MPRIP, YWHAQ, CRTC3, ADARB2, PLPP5, ADPRM, PPARG, CCR4, GPX4, HSPD1, TAF9B, MYO7A, YIPF3, CTBS, NINJ2, ENOX1, TIAM1, PIK3IP1, CCDC74A, CORO1C, C17orf58, SLC4A2, GGT1, STAT5B, PTGR3, C9orf72, VWA5A, SLCO5A1, CHKA, MYO1E, TPCN1, MICU3, NR5A2, FRMD6, CCDC6, TSPAN5, TRIP10, HSBP1L1, BFSP2, GPR137, ISCU, TBXAS1, SLC39A1, SLC25A13, EBI3, STRIP2, CD79A, RANGAP1, PTHLH, RBPJ, CCDC50, AP5B1, RBMS3, LIMS2, STAC, ZNF446, SARDH, SDC4, CYP7B1, SUOX, ITGA2, TMEM178B, SMARCA2, NTRK2, ZDHHC9, NDUFV2, ITPR1, TNIP2, C4A, PAK2, RBM19, ZNF280D, ZNF331, ALOX5AP, RGS2, VDAC1, JUNB, MAFG, ST6GALNAC3, FAM43A, UNG, RHPN1, ICOS, CLU, TYMP, MPZL1, IRAK2, NUDT16, SPOCK2, LY6G5C, ADAMTS10, FAH, TARS3, SH3TC1, ADTRP, ESR2, ZC3H12C, FURIN, CEP170, ERLIN1, SEC11A, PKIA, AHR, MYEF2, ICA1, ANKRD53, SCGB3A1, MT1E, RFX2, SIPA1L1, FKBP5, DMGDH, ZNF281, LMO4, CYTH3, TNFRSF25, NPDC1, NAALADL1, IRAG2, TMPRSS3, CHRNA6, ZBTB7B, MAPKAPK3, VOPP1, KIAA0319L, AP1AR, CDK16, TSPAN17, KDM5B, CERS5, TSPAN3, PLAGL2, C1orf216, INIP, CH25H, HIVEP1, ATP9A, PDCL, MAGEF1, RNF144B, ARHGAP21, FXYD5, PPM1M, AGPAT5, CD82, AFAP1, CRY2, GAREM2, GNG4, RNF145, SECISBP2L, IGFLR1, KLF4, SGK1, ANK1, ZBTB10, NAGA, HDIP1, SLC43A2, MAP4K3, GSPT1, GRB2, ZNRF1, PSMB5, DNAJB14, SEC11C, ITK, G0S2, TIGIT, UCP2, TCTN1, SOX4, MSRA, AHI1, CREG1, DISC1, CAMK1, GAB2, LAIR2, MERTK, TNFRSF4, ZC3H8, BTLA, POU3F1, CPM, PAQR4, PDE3B, C1orf198, LANCL2, LYRM4, RDH10, CD6, STING1, ELMO1, KAT6B, CREM, SLC25A46, SLC28A3, NPTXR, BMAL2, MME, ZDBF2, MAF, ORAI3, UBE2E3, KCNK5, KIAA1217, ZEB1, MAP3K1, CEBPA, PTP4A1, SDF4, LRP12, SIAH2, DAPK2, SIPA1L2, EVC, GPRIN3, WDR74, LIMA1, HMSD, JMY, CERS6, MYOM2, TP53INP1, TP73, SEPTIN6, SREBF2, CHGB, MAP3K8, RMND5B, COTL1, TSPAN2, TNFSF13B, TKFC, IFNGR2, ASAP1, LGALS9, FILIP1L, TMEM70, LACC1, OGDH, TIMP4, CTTN, PEAK1, BCL6, NEK10, RIC1, CD276, F5, TRIM16, NCALD, ZG16B, MREG, CTSB, SV2A, SLC31A2, IL17RE, ELL2, CASS4, EPAS1, GRINA, CAV1, NFIA, DMD, ZMYM2, FAM107B, DCP1B, MRTO4, NHS, PLD6, CXCL13, CLN5, MCAM, DOK5, TNFSF11, CNKSR3, TRABD2A, GAS2L1, ZFHX3, FAS, KCTD21, MYOF, LRRC8B, BLM, NEDD4L, TNIK, MRC2, ITPKB, TIMP2, FZD6, MYL11, TOX, TRIM32, PRKAR1A, MTUS1, MEST, PTPN1, NBN, SLAIN1, ZNF592, FGFR1, F2RL2, BASP1, NR3C1, TRIB1, MBOAT7, HSBP1, PHF21A, HBS1L, PLAGL1, SESN3, HDAC9, ZNF275, MAGEH1, SFXN2, DNAJC18, FHL1, GNA15, FOXN2, HACD2, PHTF2, NLK, CPSF6, PAM, MSX2, SAV1, PDCD1, MEX3B, ADI1, GADD45G, TBCEL, C2CD2, BNIP3L, STK3, BBLN, ARSG, CARD6, TNFSF8, FZD3, PELI1, SECTM1, SYT11, KCNK12, VIPR2, EPSTI1, GK, INF2, SMCO4, NCKAP1, ZDHHC21, FHIT, PBX3, ANKRD33B, SIRAL2, CORO1B, ZFYVE9, SUSD6, TMEM53, JAK3, NFKBIL1, IL17A, PHEX, STAM, TRAT1, MTHFD1L, ZMYM4, AKR1C3, ALPK1, SPTAN1, ZNF518B, IFNAR2, TBC1D4, DYNC2LI1, CTSF, CES4A, FAM167A, DUSP4, MS4A6A, ELAPOR2, TOR4A, PIGX, PTPN14, KLRB1, CASP6, IL13, SRD5A1, SERPINE2, PIM2, SLC37A4, UBTD1, ANKRD55, PROSER1, RALGPS2, NTRK1, PMCH, COL9A2, HECW2, ST8SIA1, LIF, PLPP1, EXD2, TIAM2, TMEM64, TRPS1, ITM2A, CDK6, REEP3, NAP1L4, ZNF395, PKIG, PTPRM, LYPD3, D2HGDH, SERP2, PEBP1, TJP2, MTX3, GNA12, CDC14B, ACTN1, KMT5C, SLC11A2, IFT27, CTSH, PLS3, ORAI2, RNF19A, FES, NUDT7, BDH1, SGSM1, PCTP, DCBLD1, ACVR2A, ZBTB46, FHL3, TACO1, TMEM167A, PCBP3, ZNF287, AKAP11, H3-5, RYR1, ETV7, RAB11FIP1, TP53BP2, TLK1, FAM174B, VSIG10, MACIR, CASP9, MAP1LC3A, WWTR1, APP, CHPF, SYCE1L, YPEL2, CEP128, SNX8, TMED8, PLAT, SLAIN2, AOPEP, SLC9A7, SLC66A1, ZBTB16, CD28, DEAF1, KLHL42, GAL3ST2, PASK, SMOX, GLCCI1, GDE1, PLIN2, PLCL2, SRGN, GCAT, SNURF, PHACTR2, HSPA12A, IKZF4, PPP1R16A, GRAMD1B, P4HA2, ABAT, NMB, TMEM67, LY96, STON1, SAYSD1, LRRN3, NOS1AP, FBXO32, IRAK3, MYO1B, CD247, BMERB1, NBEAL1, DAPP1, FASN, MYL6B, CFAP20, ZNF584, CDK5R1, SOD1, RRS1, NCDN, AFF3, CD226, KRT7, SLC1A4, PER1, CSAD, CYBRD1, PRDM8, THADA, SMAD3, DENND1A, CHN1, ZC3H7A, SMIM1, PFKFB3, CEP19, PCYOX1L, GPR137B, MT1G, ZNF282, LRRC8D, KLHL5, PM20D2, GEM, ZSCAN30, REPIN1, EPHB6, NUP58, RAP2B, CSNK1G3, ACY1, CD84, HIF1A, CLN8, CDO1, PDCD1LG2, ETV6, ITPRIPL2, TRERF1, KIFC3, PHF6, STAT3, MAN2B1, SLC41A2, TMEM123, TGIF1, AGMAT, GABPB1, BCAT1, ATXN1, IL21, CDYL2, GRAMD4, IKBKB, ECHDC2, NMNAT1, FBLN7, ESYT2, CLEC11A, TAB3, UBE2K, MAPK10, ZC2HC1A, CTHRC1, POMT1, CNST, AAR2, SNX18, ULK2, FFAR3, ABTB3, SORD, LGMN, CYSLTR1, ENOX2, SMAD1, TFRC, ULK1, BMF, ITGB8, B3GALT2, CAMSAP2, POU2AF1, C8orf82, CD200, NEBL, AP3M2, SH2D1A, HECTD2, CD151, FKBP1C, NIPAL2, NAA30, CD40LG, QSOX2, RUNDC1, AGAP3, MFHAS1, SLC25A19, ARL3, RIC8A, TP63, RORA, RNF207, ABCC1, IRS2, SFXN1, ZNF410, DPP3, HBP1, ATL1, TASL, HIPK2, CNIH1, KCTD17, CTLA4, ZNF219, SLC30A3, EOLA1, ZFP30, NEMP2, TMEM243, MAMLD1, POR, CIMIP2B, NICOL1, PNMA1, FAAH2, ASB2, ZNF703, MCF2L2, FAIM2, SYNGAP1, ZNF580, IRF5, COL6A3, ADGRG1, REEP2, ING5, FLT1, PSPH, IRF8, PLK2, B3GALNT2, EIF5AL1, IGFL2, CPA5, FGL2, PTPN2, CRISPLD2, ZMAT3, NR2F6, PTK2, CTSL, TIFA, SMAP2, HLF, MAPK11, PLEKHG2, BTNL8, TOMM34, RNASET2, SHF, GLDC, TMOD1, TNFAIP8, CYTH1, ZMIZ1, MSRB2, SGMS2, CXCR5, GOLGA7, MTERF2, KCNK15, PVALB, ANKRD35, HBEGF, ELAPOR1, TANK, PTGR1, KSR2, SERPINB8, PDE7B, CD4, TOX2, SOCS6, XXYLT1, SLA, EVA1B, TYW5, CMTM8, MOB1B, SAP30, LMCD1, EPHX2, HES4, PPP4R2, RHBDD2, JAG1, TMEM91, DNPH1, CD109, NEK3, NAB1, IMPACT, NRIP1, SLC22A17, SMPDL3A, ITGAV, CFAP36, SGPP2, BBS12, NDFIP2, RYBP, MYH10, TSHZ2, COL5A3, MTMR6, METTL8, NFATC1, HMHB1, ZCCHC12, CLNS1A, RASL11A, BATF, CD274, HOOK2, LTBP3, H1-0, GCNT4, SEC14L2, INPP1, ZFAT, CCND1, BCAS3, EOLA2, BHLHE40, SOX5, BET1L, UCP3, PLXNB2, SCML1, CHST2, LRRC41, PARVB, EVI5, ALDH5A1
